Gene lists read by software from the paper's tables and supplementary files (Rummagene). Names were converted to human gene symbols, whatever the organism studied; row order is not kept.

Genes (59): ABCC8 ADCYAP1 ANKMY2 APOD ARG2 BDKRB1 BEX1 BTBD3 CEMIP CHL1 CLGN CPE CRISP3 DHRS2 ENTPD3 ERO1B F5 FGF7 GPRASP1 HADH IAPP IL7R INPP5F INS KIF5C KLHL41 MAFB MFAP4 MMP10 NAP1L2 NAP1L3 NECTIN3 NKX2-2 NPTX2 NR0B1 PAPSS2 PCSK1 PFN2 PPP1R1A PTPRN QPCT RASGRP1 RBP4 RRAGD RTN1 SCG2 SCG3 SCGB2A1 SCGN SCP2 SFRP4 SH3GL2 SLC17A6 SLC2A2 SNAP91 SORL1 TPD52 TSPAN7 UCHL1
Column: BMRI2022-4446342.nxml--Genes
Caption: < 0.05 displayed abnormal expression in type 2 diabetic islets compared to normal islets (**Table 1**)  The list of DEGs between type 2 diabetic islets and normal islets in combined GSE25724 and GSE38642 datasetsANKMY2PVRL3IL7RERO1LBENTPD3HADHRRAGDSCP2ARG2SCGNPPP1R1ATPD52PFN2BDKRB1INPP5FBTBD3F5IAPPUCHL1NAP1L2NAP1L3BEX1PCSK1FGF7RASGRP1DHRS2PAPSS2SORL1KIF5CMFAP4CPERBP4CEMIPSFRP4ABCC8PTPRNCLGNGPRASP1SCG3QPCTTSPAN7SLC2A2CHL1SNAP91INSMMP10SH3GL2NPTX2SCG2NR0B1NKX2-2SCGB2A1APODSLC17A6MAFBRTN1CRISP3KLHL41ADCYAP1

Paper: PMC9152403
